Paper: PMC7040006 (part 3 of 4)
Gene lists read by software from the paper's tables and supplementary files (Rummagene). Names were converted to human gene symbols, whatever the organism studied; row order is not kept.

Column: 41598_2020_60065_MOESM7_ESM.xlsx-Table_S13-Gene_name
Caption: an unspecific negative control (n.t. siRNA). Detailed proteome data are given in Supplementary Tables **S11**  Supplementary Table S11-S12-S13-S14
Genes (1568): CNOT1, ACOT9, ACTB, PTCD3, SCRN1, CNTNAP1, PPP1R7, NUP155, PLEC, ADD3, RCC1, FLNA, TMPO, CPOX, FLNC, ATP5F1B, GCHFR, EMC1, MT2A, HADHB, GOLGA2, SLC25A24, SFPQ, RPL13A, FKBP9, RPLP0, DAP3, NFIC, TUBA1C, RTN3, FAM114A1, FLOT1, CLASP1, PAWR, CAT, LAMP2, ARPC4, SNX6, LIMA1, MRPS2, AIP, CSRP2, PDCD4, RAB7A, ATP5F1C, PREP, ABCE1, ADK, PRDX6, GALNS, CIAO1, UBA5, MAN2B1, HNRNPDL, SRSF1, RPL5, CRIP2, ATP1A1, DCXR, EIF3C, MRC2, NDUFB10, RPL8, THOP1, PYCR1, H2BC11, PYCR2, STX5, PGAM1, SPCS2, TUBB2B, VAMP7, AASDHPPT, RBMX, NAGK, EPB41L2, PARK7, UBXN7, SRPRB, CLINT1, FKBP4, SF3B4, PSMC2, SYNCRIP, SSB, RPL9, KRT2, ERGIC1, DPYSL2, ENO1, TMED2, GNAQ, MAP1A, RHOG, RBM4, TOR1A, APEX1, LMNB2, RIC8A, THBS1, SEC24A, NDUFA5, SLC25A10, TGM2, COL6A1, PRPSAP1, TALDO1, HACL2, RPS4Y2, ACAA1, ARF4, CAPN5, TPP1, ERAP1, PSMC5, HSD17B10, NADK2, AAK1, ANP32E, TMEM214, AARS1, FHL2, H4C1, EMILIN1, CCDC47, MMUT, SUMF2, SAMM50, EPHA2, RPS11, HNRNPD, MAP4, SLC39A14, EIF4A1, PAPSS2, RAB35, TXNDC5, CAPZA2, TPRKB, SSBP1, C4A, FLRT2, COPS6, SH3GLB1, SORBS2, ATAD1, LMO7, AKR1C3, PGLS, RALB, DUT, HK2, PPFIBP1, CAST, CEP170, AP2A1, GSN, KDELR1, RAC2, THRAP3, LMNA, FKBP3, ARPC1A, H2AC12, EIF3F, FASN, PDLIM7, MPST, TM9SF2, CALD1, MFF, NIT1, ARPC5, PSMA2, CNP, GDI1, NDUFA8, ITPRIP, PFKM, PTK7, KRT9, COL6A2, FXR1, PLAUR, H6PD, MARCKS, CNDP2, PDCD6, PFN2, ESD, DHX15, PSMF1, MYL6, RPL14, FLOT2, LXN, RDH10, GOLGA3, CCT7, PARP4, PSME4, LPCAT2, RAB1A, SEC16A, PSMB5, MAPRE1, LUC7L2, AKR1A1, FBXO22, NDUFV1, SLC25A13, FIS1, RPL35A, EIF5, LAMA1, NFKB2, UBA6, APRT, ATAD3A, PAPSS1, IDH2, GNAI2, KPNB1, UBE2K, LNPEP, NSDHL, HNRNPU, CTSB, SUPT16H, NME2, RPS23, SDF2L1, ARFGAP3, MTFR1L, CSTF3, EEF1B2, THOC6, HSPA8, PGD, FAHD1, CORO1C, STXBP3, TTLL12, PRDX5, SLC30A7, CBR3, CD109, PDXDC1, RAE1, B2M, P3H3, NSF, ANTXR2, CISD2, MYH10, PLXNB2, HNRNPM, RPL31, ALYREF, RPL26, MICAL2, SERINC1, YARS2, USP5, PSMB2, STRAP, TRMT10C, RPL6, ERO1A, DERL2, UBE2D3, VCP, RPS6, PGM2, PRDM7, LAMB1, PRDX1, RAB5C, COL3A1, UBLCP1, CANX, MACROD1, CNN3, ENO2, BZW2, ABHD10, VIM, CAPNS1, GBA1, EIF4E, CUL5, TUFM, PEF1, STK24, PRKCI, CAMK2D, CPT2, GGH, EEA1, PRPF8, HNRNPUL2, NMT1, SF3B2, STOML2, ACTN4, TIGAR, ALDH9A1, FLNB, TNC, UGP2, CALU, RAI14, PPM1F, SYNJ2, ADD1, PRAF2, PGM3, ECH1, EIF5A, WASHC5, SEC23A, GNAS, FBN1, TSLIG3B, AP2A2, RTRAF, CYFIP1, ANXA2, ARIH1, PSMD2, EIF3A, RPS15, GNG12, PSAT1, MGST1, EIF3K, PPP5C, EOGT, ARL8B, RAB1B, ANXA10, ANXA4, GPC1, MT-CO2, RANGAP1, DPP3, HNRNPH3, LLGL1, RCN2, REXO2, RPS17, TPP2, RPL15, GLUD1, FLAD1, TCIRG1, SLC16A3, ARFGEF1, OSBP, HBS1L, ACLY, POTEE, RTN4, ARMCX3, HNRNPC, CYC1, MYO1B, NOMO2, SKIC8, UROD, PML, UFL1, SF3B1, VDAC2, HIBADH, PSME1, CMBL, PSME3, NUDC, SCARB2, SRP68, SRPRA, NPC2, RP2, NDUFS3, IMPDH2, FUBP1, PLIN3, SF3B3, SH3GL1, ARPC1B, DSTN, LASP1, MYDGF, CMAS, LAMA4, GNS, RPS7, ALCAM, SCAMP2, ANXA1, EIF2S3, HUWE1, CAPN2, ATXN10, COPS7A, SHOC2, RPS19, UGGT2, RPS9, GSPT1, SEC61B, PAIP1, CLIC1, TMED10, DDX19A, NT5DC2, TUBG1, PLA2G4A, FUS, MLEC, HM13, TUBB2A, PRPF4, HNRNPK, MICOS13, SH3KBP1, BPNT1, MVP, CDH13, IGF2BP1, PYGB, COPA, PLS3, RPL27A, DIS3, VPS35, DHCR7, GOLT1B, USO1, H3C1, EDIL3, DDX1, SEC24B, CYCS, IARS1, NT5E, FGF2, GFPT1, FNDC3B, SUN2, EPB41L3, KTN1, CAP1, IARS2, COPS4, HDGF, SF3A1, DDX17, PTGS2, TP53BP1, GSR, MEST, EMC7, GALK1, FLII, FAF2, GET3, MAN2A1, PRKAR1A, RPL10A, MVB12A, NUP88, GSTO1, RPA3, MGAT2, PSMA7, PDLIM5, ATIC, ANXA5, NIT2, TMX1, CDK5RAP3, CORO1B, ARCN1, DDX46, UBAP2L, ITGB1, ACTA2, NUCB1, FHIP2A, LONP1, CPSF2, LDHA, CCAR2, TBC1D13, ANP32A, PSMD13, ALDOA, AP3B1, TMCO1, TLN1, ERP29, PGM2L1, AQR, AIDA, NT5C2, CDC5L, PPP6C, AGFG1, SEC61A1, HK1, RPL3, HMGCL, DHRS4, TRIM28, LAMB2, KRT1, EIF6, SF3A3, CTNNB1, RPN1, RANBP2, ALDH7A1, MAPK1, AKAP12, STIP1, PPP1R18, CCT2, NDUFA10, PRDX3, LMAN1, GDI2, ATP6V1B2, COL1A1, PSMA1, SSR4, LUC7L3, CRAT, ACIN1, VPS33A, MIER1, SEC14L2, SKIC3, LTA4H, AKR1C1, ATP13A1, PARVA, CTSA, MDH1, SLC25A1, FKBP1A, RPL22, CELF1, RPS10, ARHGAP1, RBM12, PPIB, ATP5PD, PNP, BROX, IRF2BPL, PCK2, VPS45, NDUFB4, DNAJC10, ME2, AGPS, CCT6A, SLC4A7, NDUFS5, FDPS, NUDT21, LARP1, PCYOX1, SART3, MRPL4, DCTN4, PEPD, EIF4H, MFN1, TMX3, DDB1, MSN, PSMD4, PI4K2A, EPRS1, WDR1, FKBP10, EIF2AK2, CYB5R1, RPL18A, CCT3, RPS3, NDUFB9, MYL12A, PSMD12, FHL1, RHOC, P3H4, PSMC3, GJA1, RPN2, TUBB6, KHSRP, HSP90AB1, HSPA9, UBE2V2, LRRC47, TRA2B, RPS15A, NIPSNAP1, NPM3, NDUFS1, MYH9, OXCT1, ALDH18A1, TAGLN, NRP1, GAPDH, SLC25A22, EEF1D, MYO1C, DCPH1, DCTN1, COPB1, TXNL1, PRPF31, POFUT2, UCHL1, OTUB1, EHD3, NDUFA13, COL1A2, AHCYL1, GPI, NIBAN2, TKFC, IPO5, EIF3D, GCN1, CARM1, COMT, VASP, EIF4B, ESYT2, INF2, PURB, YWHAB, RPL23, SH3PXD2B, DSP, TARS1, FSCN1, PRKRA, DARS1, RETSAT, SERPINH1, SLC25A12, GOLPH3, GOT2, PSMA6, FKBP7, ESYT1, LSS, ICAM1, SSR3, DCTN2, DDX5, MANF, NUP160, RO60, VAT1, ATP2A2, PPP2CA, ASAH1, KIF2A, PSPH, GMPPA, UBR4, PLRG1, ILF3, LAMC1, PAK2, SLC16A1, RAB11B, KSR1, RAN, SLC2A1, AP3S1, SLC25A11, RBBP4, NNMT, ARL1, TOR1AIP1, HARS1, COG1, SDHA, GLRX, GCLM, PSMD7, SLC4A1AP, NUP214, SOD2, ANXA11, GANAB, RAC1, ARHGDIA, ANKH, MYG1, COX4I1, DNAJB11, EIF3B, SEH1L, HNRNPUL1, COX5A, MRPL44, MAP1B, HYOU1, GMPPB, PITRM1, RPS14, PBXIP1, ZC3H14, CMPK1, OCIAD1, PITPNB, DTYMK, SEL1L, ELAVL1, CTBP1, NAA15, RTCB, SNX4, ISOC2, DDX6, MRPL39, TMEM126A, PAICS, ACOX1, CAPG, CDC42BPB, FAP, TIMM44, NANS, CAPZA1, PSMD11, PLD3, SCCPDH, CARS2, POR, UBE2N, PRKDC, DECR1, CRK, RPL30, ACAT2, SNRPA1, PPP4R1, JUN, SRSF6, NDUFA12, GART, NUTF2, ARPC3, HTRA1, HEXA, SERPINE1, ACO2, AIMP1, TCP1, DDX39B, HNRNPF, SNRNP70, RAB6A, CAD, CDV3, TNFRSF10B, DYNC1I2, LPP, TIMP1, GSTM3, GALNT1, STX7, NEK9, GK, NDUFA9, HNRNPA3, SUB1, FAM114A2, ERLIN2, KANK2, SQOR, PRKAA1, IDE, TFG, WARS1, P3H1, NR3C1, ADRM1, SEC31A, XPO7, UPF1, ABCD3, TRAP1, PTBP1, YKT6, ALDH3A2, VCL, TNPO1, CTNND1, PPP1R12A, PPP1CB, DLST, SARNP, MTHFD1, HINT2, S100A11, SRP9, PSMB3, BIN1, PUF60, TMOD3, CACYBP, MTDH, ALDH4A1, CPNE3, IMMT, GSTK1, DDX3X, RNH1, HADH, NNT, NQO1, DEK, EIF3I, ERLEC1, GNL3, EEF1A1, PSMA4, DNM1L, RFTN1, ASPH, HLA-A, KRT18, NOLC1, HSP90B1, SPTBN1, LRRC59, PDHA1, NOP58, YBX1, AGK, APEH, HSPA4, FUT8, AKR7A2, SIL1, CSTF1, TWF1, GNB2, ERBIN, PRPF19, BTF3, HDLBP, SNX9, IRF2BP2, PYCR3, EIF4G2, UBA2, RELA, ATL3, PLIN2, NONO, HSPD1, ALG5, ADSS2, CSPG4, NAV1, ADPGK, DLAT, SMS, QNG1, ETF1, EIF2S1, YWHAG, CD276, NOMO3, BCAT2, CUL4B, EMC2, ZFPL1, UGDH, PSMA5, PSMA3, CCT5, RRAGA, PDIA4, SNTB2, NOP56, TUBB4A, TAGLN2, PPA2, REEP5, PHGDH, EZR, PDIA3, XPNPEP1, MTA2, UBE2I, ENG, AK2, MRPS23, GSTP1, ALDH2, HSPB1, PGK1, MARCHF5, FDXR, PPP2R1A, HADHA, PTGES, PSMD6, OLA1, LMNB1, CDC37, ADH5, PFDN2, OGDH, NPM1, NPLOC4, PDLIM4, HNRNPA1, RAVER1, OAT, VARS1, SYNM, UBA3, CTNNA1, DDOST, DHRS7, CARS1, SLC25A3, PDGFRB, ELMO2, AHCY, VDAC3, SPTAN1, FKBP2, CKAP4, VPS26A, SEC11A, PNPLA6, EIF3M, IGF2BP2, RPS13, H3C15, ABCF3, PALLD, XRN2, MGAT1, LOXL2, P4HA1, SPTLC1, PAFAH1B1, RAB34, DDAH2, PCNA, AIMP2, HPCAL1, LRPPRC, LAP3, CCT4, G6PD, RPS24, RPLP2, SCYL1, UBA1, PCCB, STX8, EHD2, HSPH1, UBE2M, PICALM, PAFAH1B2, EGFR, ADSL, DBT, XRCC6, EDEM3, SGTA, MAT2B, MTCH2, DNAJA1, DBNL, RUVBL1, TEX10, IPO4, AFG3L2, YWHAZ, CLIC4, RALY, SHMT2, RARS1, ASS1, TUBA4A, EEF1G, BUB3, UBXN6, SUMO2, MRPL38, UGGT1, LMAN2, ALDH1B1, PFN1, RPL38, ILF2, WDR26, SEC22B, IKBIP, SIPA1L1, MMP2, ACAT1, EMD, XRCC5, CNN2, MRPS34, POGLUT2, DNMBP, TXNDC12, CPSF1, LGALS1, NACA, SFXN3, PCBP2, IDI1, SLC1A5, PDAP1, GORASP2, PRDX2, PPIA, PGM1, CUL3, PPME1, PPP1R8, HNRNPH2, RPS12, XPO1, SF1, MBOAT7, ABCC1, USP10, GNA11, NAGLU, RPL10, ALB, PSMD10, ECHS1, NUP133, DNAJC11, RAB18, UAP1, P4HB, ECPAS, PAPPA, MAP2K1, SUCLG2, RDX, AK1, PSMB1, FN1, PSME2, DNAJC3, PFKL, STC1, AP3M1, RAB22A, TBL2, RPL4, IPO7, CSTF2, EIF3E, YWHAQ, RPS18, HSPG2, RPS25, CTSC, GSS, PPP2R2A, CAPRIN1, ETHE1, HNRNPL, ITGA2, PHB1, NCEH1, TOMM70, RPL11, CDC42, RUVBL2, PSMD5, ATP5PB, MAP4K4, BCAT1, TSLIG3A, TUBB3, TMED7, KRT10, AP1S1, HSD17B12, FUBP3, RPL13, HSPA5, ITGA5, HNRNPH1, MYL9, BAX, PRKAR2A, RAB10, IQGAP1, TPI1, LANCL1, CD81, GRPEL1, LIMS1, DDX42, SBDS, USP7, GAA, ASMTL, ATAD3B, CCT8, MFGE8, BZW1, EIF5B, GOT1, MAN2B2, NCLN, CSDE1, RPL17, PHLDB1, ALDOC, MINPP1, ABI1, MRPS31, ACSL3, ABHD14B, HSDL2, GFUS, SDHB, UQCRC2, NDUFS8, TOMM40, VAMP3, ATP6V0A1, SAFB2, ACTN1, UFD1, RANBP1, TMEM263, ARL3, PHB2, AIFM1, TPD52L2, ARF5, NAGA, PABPC4, RAB21, KARS1, RPS27, SEMA7A, SEPTIN10, LRRC40, CALR, PDHB, EFTUD2, TGFB1, GOPC, SLIRP, TGFBI, TES, TMEM165, RPL28, ITGA3, PLOD1, TXNRD1, CD44, EIF2S2, ALDH1L2, RPL27, ARPC2, RPS3A, NOTCH2, PSMC1, EIF3G, HSP90AA1, ZYX, GFPT2, PLOD2, GPX1, RAP1A, PPOX, PRDX4, USP14, MTHFD1L, NPEPPS, GRSF1, SFXN1, PSMC4, QKI, PSMC6, DYNC1H1, SLC35B2, AP2M1, NAP1L4, NBAS, RCN1, RPS21, RPS27A, CALM1, H2AX, NUCB2, GNA14, DHX29, FBLIM1, COPB2, NUMA1, YWHAE, P4HA2, EDC4, MIA3, GNB1, PGRMC2, KDELR3, DIAPH1, RAB2A, ITGA11, ARMCX2, LRP1, KPNA1, NAPA, APMAP, IDH1, TKT, CLTC, GPC6, EHD4, PRKCSH, DPYSL3, SNRPE, SRP72, COPS3, CTHRC1, KPNA2, CS, SLC3A2, MESD, FBL, HSD17B4, AHNAK, RCN3, ACAD9, WASHC4, FH, HDHD2, ALG11, COLGALT1, MRPL49, RPS16, PABPC1, SRR, IGF2R, NUP93, SQSTM1, MRPL37, MAT2A, METAP2, ACP1, NARS1, HNRNPA2B1, RPE, TM9SF4, KHDRBS1, PSPC1, TMTC3, POSTN, NUBP2, RPL18, CFL2, SRRM2, GOLGB1, ALG2, UHRF2, PSMB4, PSMD1, OXSR1, CAND1, SCFD1, ATM, CDK6, RBM25, ATP2B4, MYOF, MTAP, RPRD1B, PDLIM1, GPD2, ACO1, GBE1, DES, ATP5PO, PSMB6, CTSD, MOGS, PRMT1, SNRPB, SUGT1, COX5B, PCBP1, DBN1, IL1B, GPX8, PC, ANXA6, RAD50, EIF4G1, AKR1C2, EIF2A, TCERG1, CAPZB, ETFA, WDR11, GNL1, HOOK3, FERMT2, NDUFV2, PPA1, SEPTIN7, G3BP1, PSMD8, PEBP1, RACK1, EIF4A3, GLOD4, PSMD3, CCDC6, SAR1A, ACOT7, PNPT1, MPRIP, MRPL21, ACTR3, SNRNP200, RABAC1, GALNT2, RPS2, MATR3, HNRNPAB, PELP1, FAM3C, SNRPA, TPM4, RPS4X, CRTAP, UQCRC1, BSG, PURA, PDIA6, ETFB, HSPBP1, ACOT8, ACAA2, KRAS, ACSL4, ACTR1A, COL6A3, RDH11, ADAR, TJP1, RRBP1, PTGES2, SCP2, SOD1, COPG1, GTF2I, ARSA, TXN, ANXA7, ERP44, CYB5R3, GLO1, FXR2, GBF1, NAP1L1, DNM2, HNRNPR, RPS8, NUCLEOLIN, LARS1, TMED9, RPL7, ACTR2, CPD, FBLN1, ATP6V1A, ITGB3, PDIA5, EHD1, ITGAV, IDH3A, DLD, ARL6IP5, POFUT1, FAM120A, GLB1, AP1G1, EEF2, ATP2C1, COPE, PLAT, DNAJC13, RPL23A, TIMM50, CBX3, SNX2, PON2, GLRX5, DRG1, TMEM43, CAB39, VDAC1, NUDCD1, CXCL8, RBMS1, BAG2, DHX9, USP9X, SEC24C, AP1B1, RBM14, FARSB, EXOG, ARHGEF2, MACROH2A1, NPTN, RECQL, CTTN, NLN, G3BP2, ASNS, RRAGC, HACD3, MACF1, RHOT2, AP2B1, MMP14, UBE2E3, CNPY2, YARS1, AKR1B1, TNPO3, IVD, MCU, EIF3L, RPSA, API5, RHOA, ASCC3, NAE1, RNPEP, GLS, PCMT1, ILK, PIGS, FKBP14, DDRGK1, CUL1, SEC24D, PRPSAP2, PKM, TUBB, CAVIN1, AMPD2, ATP5F1A, B4GALT1, CAPN1, ENDOD1, PXDN, TRIM23, NAMPT, CRYZ, ANPEP, HSPA1A, CSNK2A1, LEMD2, PSMD14, RPA1, TXNDC17, MDH2, LDHB, TOR1B, PRCP, CUTA, GLG1, MGST3, NUP205, CPQ, PFKP, LAMP1, SCRIB, IPO11, RPL12, SNU13, SET, HMOX1, ATP6V0D1, PA2G4, HPRT1, C1QBP, HSPA13, ITIH3, ACBD3, NOC2L, ROCK1, CBR1, RCC2, TPR, TWF2, CTSL, ACADVL, LETM1, SRM, PTGR1, PMPCB, FECH, IPO9, SEPTIN9, ITGB5, HNRNPA0, KIF5B, EPHX1, SUCLG1, RBM39, FABP5, ARMC10, CD59, PPIC, NDUFS7, COPS2, TRIM25, TARDBP, SND1, GATD3, SRRT, CSE1L, DAZAP1, ABHD12, SYNJ2BP, YWHAH, PFDN5, SLC12A4, PDCD6IP, VPS41, STT3A, STOM, STAT1, U2AF1, CAVIN3, PLOD3

Column: 41598_2020_60065_MOESM7_ESM.xlsx-Table_S13-hsa-miR-34a-5p_predictions
Caption: an unspecific negative control (n.t. siRNA). Detailed proteome data are given in Supplementary Tables **S11**  Supplementary Table S11-S12-S13-S14
Genes (1439): FAP, ISOC2, FGF2, IPO9, EHD1, BCAT2, FNDC3B, GOLGB1, ATP5F1C, MYO1B, TNFRSF10B, VAMP7, RPS21, RAB7A, PPP1R8, RAB35, RPE, HTRA1, MYL12A, SUB1, LIMA1, ARL3, AP3M1, SRP9, PSMA6, ABCC1, PHGDH, SCARB2, CTSB, PLXNB2, RPS27A, CSTF2, GLO1, GNB1, SH3KBP1, COPB2, IKBIP, NSDHL, PDGFRB, RTN3, CIAO1, WARS1, ADK, DHX9, NACA, HNRNPU, UPF1, AP2A1, ITPRIP, PTGES2, ILK, PGM3, PDXDC1, VPS41, PDIA4, DTYMK, NFIC, SH3GLB1, TXNL1, GRSF1, GALNT1, VARS1, IRF2BPL, MRPL49, PELP1, COG1, TMX1, ALG11, CTSC, RPS19, RRBP1, USO1, PLAUR, NDUFA10, PREP, CCDC47, RPL27A, AKAP12, NDUFV2, CAMK2D, TES, VDAC2, CMPK1, PSMA7, SPTAN1, CAPNS1, RPL23A, HSPD1, TNPO3, ATAD1, P3H3, IQGAP1, STIP1, GALNT2, MTHFD1L, GMPPA, RPS27, SARNP, RHOC, OSBP, CARS2, PHLDB1, ALCAM, KDELR1, SORBS2, CALD1, VPS26A, RPL18A, PRPF19, FAF2, CNDP2, ARPC1A, SAR1A, ACTN1, NNT, ESD, RBM39, SEC31A, IDI1, CCT2, DDX42, PITPNB, FXR2, PSMD2, GSTM3, STX8, ALDH2, P4HA2, GLB1, BUB3, ANP32E, SUPT16H, FIS1, RCN3, CSTF1, SF3B3, ALG2, QKI, DHCR7, UHRF2, TOR1B, ACOT7, DNAJC11, AP3B1, SNX6, G3BP1, HBS1L, RPS3A, UGDH, LUC7L2, HNRNPAB, EXOG, PURA, SPTLC1, HSDL2, RPS3, CAP1, NDUFA5, PNPLA6, FLRT2, DHRS4, NUP205, HIBADH, AP1B1, YARS2, DPYSL2, CYC1, LRRC40, PSPH, GCN1, RALB, SUCLG2, PSMB5, PPIA, ASPH, MATR3, SIPA1L1, UAP1, CELF1, DDX46, PRDX3, ABCE1, VDAC3, HOOK3, MRPL37, HYOU1, PFKM, DDRGK1, H6PD, RARS1, SCRIB, GPX8, FERMT2, SPCS2, METAP2, PDHB, WDR1, NDUFA8, PRAF2, SF3B2, CD109, CXCL8, LMNB2, NUCB2, EIF2S1, SLC16A3, TFG, DERL2, GPD2, ATP13A1, GOLGA3, GPC6, GDI2, PLOD2, SF3A3, DCPH1, PPME1, EIF2AK2, MFN1, CPOX, HK2, ERBIN, GFUS, GSTK1, FKBP3, ANP32A, MDH1, DNMBP, PSME3, GOLGA2, RAB34, SH3GL1, CPT2, PFKP, DLST, EPB41L3, PHB2, PIGS, SHMT2, UROD, COPG1, DES, SLC25A3, TXNDC12, PSMA3, PDCD4, MMP2, RANBP2, UGGT2, DECR1, TPP2, NIT1, XPO7, RHOG, HSD17B10, TPR, UBA3, CTNNB1, EEF1A1, LANCL1, SFPQ, EIF4B, RAB21, STAT1, ABI1, RCC1, MPST, OGDH, ALDH1L2, PRDX6, PPOX, NOC2L, RPL15, RAB2A, MDH2, HSPA13, SNRPB, EMC1, ACAT2, NSF, ASAH1, ITGA5, KARS1, AK2, HDHD2, TNC, ARIH1, TUBB6, TEX10, EEA1, GPC1, EIF2S3, ANXA10, CCT3, FLOT1, PAFAH1B1, ACTN4, AP3S1, CLIC1, TMEM43, LRP1, FLOT2, RABAC1, PSMA2, FUT8, CSDE1, EIF3G, CTNNA1, SGTA, PCNA, PALLD, ALDH1B1, TMX3, LMNA, AHCY, TTLL12, NR3C1, GGH, PGM1, FUBP3, GMPPB, CSPG4, THRAP3, ACOX1, SLC25A11, H2BC11, PDIA6, UFD1, GSN, MRPS34, RCN2, SUN2, LEMD2, MAP1A, RPL10, WDR11, SSB, ATM, TUBG1, SRSF6, FASN, RECQL, UBA6, PUF60, ATP6V1B2, QNG1, TUBB3, GNA11, PAICS, EOGT, AARS1, MYOF, DCTN1, TPP1, GBE1, CTSA, GOLT1B, CKAP4, ALDH18A1, CAD, RCN1, SCFD1, DBT, KDELR3, VCP, NDUFB4, ARHGDIA, CSE1L, PSMD7, EMD, GJA1, IDH2, UBA2, DCTN2, AK1, FKBP2, SUCLG1, EIF3I, CD81, POFUT2, PPA2, PSAT1, COPE, UBE2K, CALM1, TXNRD1, RAC1, SNRPE, FLNC, TSLIG3B, TUBB2A, SEC11A, SNRNP70, FHIP2A, CTBP1, GFPT1, CPQ, PTGES, GTF2I, NPEPPS, DUT, RPL3, NMT1, PFN2, PLIN2, SF3A1, FKBP14, POR, PTK7, DYNC1I2, DHX15, CDH13, DYNC1H1, NDUFS1, RCC2, MVP, KPNA1, SRPRB, LGALS1, SNU13, XPO1, TIMP1, ALDH9A1, ETF1, HPCAL1, NUBP2, AASDHPPT, DDAH2, GAA, MAPRE1, TCIRG1, CNN2, PSMD1, EIF3F, ATP1A1, ACAA1, CLTC, GATD3, POGLUT2, VCL, DNM1L, RAI14, COL3A1, MYO1C, ACAD9, ATIC, COL1A1, DDOST, FDXR, MYH9, INF2, NCLN, HM13, PSMD11, MSN, WASHC5, SLC25A13, PARVA, ARPC4, ABCF3, SKIC3, NAV1, PDCD6IP, LAMC1, SLC25A24, NIT2, PEBP1, OAT, PCYOX1, TGFBI, LRRC59, EEF1G, IMMT, BAG2, SSR4, GOT2, SNRPA1, COPS6, TMPO, CD44, GOT1, RPS23, TMED9, UCHL1, NUCLEOLIN, EIF5A, EIF6, MRPS23, HNRNPA3, ITGA11, CRYZ, CACYBP, SEMA7A, CAPZA2, ACAA2, PTBP1, NONO, AIFM1, PC, FUBP1, PAFAH1B2, PRKDC, DDX5, COL1A2, SERPINE1, CNOT1, NAP1L1, HSPA4, PYCR1, AKR1B1, CAPG, AP2M1, TOMM70, RAB6A, COPB1, PRPSAP2, RPN2, ARSA, ZFPL1, GFPT2, SKIC8, PEPD, P4HB, COLGALT1, EEF2, PCK2, RP2, KPNA2, API5, PFN1, ADPGK, BAX, DNAJB11, PICALM, MAP4K4, ENDOD1, SIL1, EIF3M, TBL2, FSCN1, ACTR1A, APRT, DCXR, UBE2D3, ANXA6, ARHGEF2, FAHD1, B4GALT1, NDUFA9, GSR, KRT1, NDUFB10, TOMM40, RDX, UGP2, ESYT2, RAB1A, CLINT1, PTGR1, YBX1, FLNA, PMPCB, ENG, SERINC1, UBE2M, ALDOC, PNP, NAGLU, ADD3, IGF2R, ITGA2, CCT5, BTF3, KHDRBS1, RNPEP, CBR3, MTFR1L, CCT8, SYNM, GNG12, CCT4, LMAN1, ROCK1, RELA, RPS13, RPN1, PDIA3, SEC22B, STX7, SEC24D, ECHS1, PCCB, PSMB4, LMNB1, UBE2V2, EMC7, MICAL2, FARSB, PSMB6, ARCN1, PHB1, GANAB, TMCO1, TAGLN2, PYCR2, KANK2, PLRG1, SEH1L, ETHE1, ERO1A, PSMD14, IPO7, CDC5L, SBDS, PDIA5, MMUT, EPHA2, COL6A3, ATAD3B, USP14, SUMF2, SCRN1, TM9SF4, RHOA, ARPC1B, EIF4A3, ELMO2, PPP2R2A, KTN1, AIMP2, LARS1, ALDOA, SF3B1, FLII, PSMD3, EZR, MACROH2A1, IDH1, NDUFA12, GCHFR, RAB5C, HNRNPH1, EIF3B, PRKAR1A, SLC25A10, KRT2, FKBP4, FBL, ACOT9, SCCPDH, G6PD, NT5E, FABP5, MRPS2, MACF1, IDH3A, PITRM1, NNMT, MTAP, DNAJC10, HNRNPUL2, PKM, EIF3A, EGFR, PLEC, ANXA5, ACTR2, ATP2A2, LAMB2, ARL1, PLIN3, EEF1B2, S100A11, TMED10, FXR1, DBNL, HPRT1, NIBAN2, CUL5, PAPSS2, SLC16A1, RPA1, CDV3, LASP1, ACO1, ATP5PB, MGST1, DLD, MCU, NQO1, VDAC1, LAMA4, GCLM, RANBP1, RBMX, FBN1, ATL3, FKBP7, RPL13, PRCP, HNRNPUL1, PAWR, NDUFS3, ANTXR2, MIER1, RETSAT, ELAVL1, PPP1CB, ABHD12, DCTN4, HSPA1A, MLEC, TNPO1, ALDH3A2, PRPF4, TKT, SEC24B, ANXA7, CSTF3, PRPF8, RBM4, OXCT1, SH3PXD2B, MESD, MRC2, EFTUD2, ERAP1, SSBP1, GPX1, VPS35, XRN2, SCP2, CAT, PGD, TIMM44, NUP93, DNM2, RAVER1, CDC37, RFTN1, HNRNPH3, POTEE, LDHA, WASHC4, ARF4, DLAT, ARL6IP5, PSMD6, XRCC5, GSPT1, DDX1, CD276, RBM12, ATP6V0D1, IGF2BP1, NAMPT, ILF2, TPI1, IVD, TBC1D13, SLC12A4, HNRNPF, PPP1R7, GNAQ, EIF3L, ARMCX3, RPL7, NEK9, GAPDH, HACL2, FAM114A2, PPFIBP1, ACP1, SRRM2, TUBB2B, ME2, ITIH3, NOMO3, AHNAK, NDUFV1, PML, VIM, NCEH1, NLN, ARMC10, TPRKB, EIF3C, LLGL1, PPA1, CRIP2, PDLIM5, AGK, MYL6, SCYL1, SFXN1, RPS24, TMEM214, MEST, ARL8B, MAP4, CNTNAP1, SAFB2, TUBA1C, TKFC, GLG1, ABHD10, MAP1B, PDLIM4, GSS, HLA-A, PA2G4, MTCH2, TMTC3, CTHRC1, NAE1, HNRNPR, YARS1, HSPB1, RBM25, TWF1, PSMA5, MPRIP, MACROD1, RPSA, GNL1, SYNJ2BP, PAPPA, CAPZB, GLS, HSPA8, COX5A, PFDN2, P3H1, MYDGF, CAND1, RRAGA, ANXA11, GORASP2, REEP5, GLRX, CBX3, NUMA1, PSMD10, PGM2L1, MGAT2, CYB5R1, ACADVL, RAN, SMS, PGRMC2, PSMD5, NPLOC4, NT5C2, PGM2, LPCAT2, HNRNPD, HSPA9, RTRAF, DNAJC13, DDX17, LRRC47, RAB18, AGFG1, CSNK2A1, SNTB2, TUBB4A, PGAM1, PAPSS1, ANKH, PPP1R12A, ADAR, ESYT1, DHX29, NT5DC2, LARP1, RBBP4, GNAS, AHCYL1, TAGLN, ITGB3, SOD2, GALNS, CUL4B, SUGT1, ALDH7A1, TGFB1, HADHB, NOTCH2, SUMO2, PRPF31, NUCB1, EDIL3, CARM1, PSMC1, DDX3X, H4C1, TARS1, FBXO22, IL1B, CFL2, HSPA5, GPI, UGGT1, PRKCI, CAPN2, STK24, RPS6, VPS45, SEL1L, EIF5, GNA14, GART, RHOT2, CRK, CLASP1, YWHAQ, MFF, XRCC6, JUN, NUP155, EIF4H, VASP, CS, GBA1, COPS2, ATP5F1A, ADSS2, USP5, PABPC1, P4HA1, ASNS, PARP4, THBS1, TRA2B, GBF1, COPS7A, P3H4, PCBP1, CAPRIN1, ADH5, HNRNPK, RALY, DEK, RPL11, ACTB, ANXA1, NOLC1, LIMS1, ETFA, CLIC4, PDLIM7, ADSL, HNRNPA0, SRP68, CORO1B, RPL31, LMO7, CPD, DAP3, EHD3, GLOD4, ACO2, MRPL4, NUDCD1, ENO1, STOML2, NPC2, BROX, SEC24A, ERLIN2, GNL3, RDH10, PDHA1, TIMM50, ECH1, TOR1A, SF1, HARS1, SQSTM1, RTN4, CEP170, RAD50, TCERG1, ATP2B4, RBM14, RPS2, TMOD3, NBAS, LSS, AIDA, NDUFB9, SLC1A5, B2M, SYNJ2, ATP6V0A1, WDR26, SLC30A7, SLC25A1, ADRM1, ALYREF, ASS1, CMAS, SLC39A14, MRPL21, GRPEL1, CDC42BPB, ERP29, AKR7A2, PSMB2, CAVIN3, ADD1, GLUD1, CRAT, DDX19A, STRAP, MAT2B, SYNCRIP, PSME4, TMEM165, PSMD8, HNRNPH2, MOGS, COX4I1, RAC2, CAVIN1, POSTN, PCMT1, EIF4A1, SLC3A2, CALU, ARHGAP1, EIF4G1, NOMO2, ACBD3, TP53BP1, DIAPH1, GNS, MARCKS, ZC3H14, HUWE1, NIPSNAP1, AP1S1, PPP2CA, ICAM1, FLAD1, CAPZA1, SDHA, CPNE3, UBE2I, PFDN5, PFKL, HMGCL, UBLCP1, SNX2, TRIM25, GNB2, GK, USP10, LTA4H, SRM, CNN3, CDK6, AIP, CANX, GLRX5, CAPN1, RIC8A, TXNDC17, PNPT1, SFXN3, PLS3, AP1G1, UBAP2L, IPO11, TARDBP, TLN1, IRF2BP2, CDK5RAP3, SEC61B, FLNB, EPB41L2, LPP, CYCS, PSMF1, MMP14, RAP1A, ENO2, H2AX, HNRNPA1, PBXIP1, ZYX, RO60, ABCD3, TMED7, UBE2E3, YWHAH, NPM1, DHRS7, SNRNP200, CMBL, CISD2, MBOAT7, DDX39B, XPNPEP1, MARCHF5, PAK2, LAMA1, RPRD1B, HSPBP1, STXBP3, NAA15, VAT1, DSP, CYFIP1, PON2, ARPC5, SEC24C, LAMP1, SEC14L2, TPM4, MINPP1, SEC61A1, EIF4E, HDLBP, PLOD3, RPL38, SLC35B2, RPL22, ABHD14B, NUP88, MYL9, EIF2A, PAIP1, ACOT8, HSPG2, PRDX1, SEC16A, ARFGEF1, CRTAP, COMT, HK1, ATP2C1, SLC25A22, PURB, IDE, PYGB, HSD17B12, CNP, IPO4, NARS1, COPA, GNAI2, PSMC2, RPL13A, EMC2, LAMP2, DIS3, HADHA, RAB11B, DDX6, ERGIC1, FAM114A1, PSMC4, PRPSAP1, RAB1B, SLC2A1, LUC7L3, BZW1, EHD2, CCT7, PPIB, KIF2A, MGST3, RPS9, PRKAA1, PRKRA, MIA3, TRIM23, MTDH, FHL1, DPP3, PPP6C, TM9SF2, NUP214, HADH, ARF5, OLA1, TXNDC5, KIF5B, CD59, RDH11, MAN2B2, IPO5, HSD17B4, SET, HINT2, STX5, FH, ACTR3, RPL28, ANXA4, NFKB2, AIMP1, CBR1, RAB22A, NUP133, AKR1C2, HNRNPL, YKT6, REXO2, SRSF1, GOLPH3, NAP1L4, LRPPRC, MAP2K1, GOPC, AMPD2, RAE1, PEF1, UBXN6, FKBP9, IARS1, TOR1AIP1, SEC23A, NAGA, PPP1R18, SSR3, SPTBN1, MTA2, FECH, CAB39, STT3A, SRR, YWHAG, MAPK1, PGK1, ANXA2, TUFM, PRKCSH, CORO1C, HSP90AA1, YWHAB, NDUFS5, COL6A2, YWHAE, FAM120A, TMED2, PDLIM1, ACSL3, DSTN, COL6A1, KPNB1, PSPC1, NANS, PLAT, AKR1A1, ALB, OXSR1, PSME1, HEXA, DRG1, PGLS, RNH1, CYB5R3, AFG3L2, RUVBL1, SAMM50, NUP160, PPP5C, HNRNPM, SNX4, FKBP10, EIF5B, LNPEP, HACD3, DNAJC3, ATP6V1A, EIF4G2, MYH10, GDI1, ERLEC1, VAMP3, THOP1, TUBB, OCIAD1, LETM1, DDB1, POFUT1, CTNND1, FBLN1, NAGK, FKBP1A, COPS3, SRP72, ILF3, SART3, ACLY, PTGS2, PPM1F, TGM2, PPP4R1, PDCD6, OTUB1, DNAJA1, UBR4, AP2A2, LMAN2, CTSD, NUDT21, CCDC6, ATP5F1B, UBA5, DBN1, PPP2R1A, EHD4, RAB10, KRAS, MGAT1, HDGF, SNRPA, GET3, HMOX1, PXDN, ARFGAP3, ATAD3A, ERP44, HNRNPA2B1, MAN2B1, TALDO1, EDEM3, NAPA, SND1, PPIC, UFL1, APEH, SLC25A12, SOD1, ITGB1, RPS8, ANPEP, KHSRP, PSMD12, CARS1, DPYSL3, STC1, TUBA4A, CUL3, AQR, PSMD13, HSPH1, AAK1, SRRT, TPD52L2, TXN, PSMC3, NDUFS8, NRP1, RUVBL2, CTTN, ARMCX2, UBE2N, CPSF2, AKR1C3, RRAGC, FN1, FBLIM1, G3BP2, DARS1, TJP1, PDAP1, MFGE8, IGF2BP2, MAT2A, ARPC2, BCAT1, CDC42, CCT6A, TRMT10C, HNRNPC, NDUFS7, ITGA3, ALDH4A1, USP9X, NPTN, TCP1, FAM3C, NUDC, SNX9, TWF2, ITGB5, PARK7, PI4K2A, BPNT1, UBXN7, TSLIG3A, FUS, ASCC3, LOXL2, MANF, YWHAZ, ITGAV, DAZAP1, SERPINH1, ALG5, RBMS1, BIN1, SRPRA, PCBP2, PYCR3, AGPS, SLC4A7, PTCD3, FHL2, USP7, APMAP, CNPY2, STOM, PRMT1, VPS33A, C4A, CAPN5, CUL1, BSG, CAST, KSR1, EIF2S2, AP2B1, PRKAR2A, ACAT1, PSMA1, PRDM7, SHOC2, ACSL4, RPS14, ATXN10, PLOD1, UBA1, RANGAP1, NUTF2

Column: 41598_2020_60065_MOESM7_ESM.xlsx-Table_S14-Gene_name
Caption: an unspecific negative control (n.t. siRNA). Detailed proteome data are given in Supplementary Tables **S11**  Supplementary Table S11-S12-S13-S14
Genes (44): PRPSAP1, ACO1, RBM12, NAMPT, DDAH2, SOD1, CEP170, TFG, ICAM1, GPC6, SFXN1, AKR1B1, RAB1B, SLC30A7, GNB2, RDH10, LAMC1, CXCL8, PAPPA, CRKL, NFKB2, LAMA1, EPB41L3, SLC39A14, EGFR, HMOX1, TRNT1, EHD4, VAT1, SNX9, CAPRIN1, NAA15, SLC25A13, ASS1, SOD2, FBLIM1, ANXA11, NCEH1, ARMCX3, IL1B, OS9, RFTN1, DNMBP, HAPLN1

Column: 41598_2020_60065_MOESM2_ESM.xlsx-Table_S3-Ensembl_ID_Cluster_1
Caption: upregulated and 800 mRNAs downregulated independent from the time point of XXL-incubation (Supplementary Tables **S1**)  Supplementary Table S1-S2-S3
Genes (741): ITGA2, PLA2G4A, IGFBP1, IGFBP4, CCDC68, ISCA1, PLXDC2, ELOVL3, GDPGP1, DUSP1, NINL, DSE, CYP1B1, STRA6, GUCY1A2, CDKN1C, STATH, EPHX1, CELSR2, ISLR2, MYCBPAP, ZPLD1, ZNF385B, PTGES, RNF207, NINJ1, SERPINE2, CHST7, SMIM3, PTGS2, CBR4, CEBPA, AUH, ACAD10, NDUFB3, CPT1C, ETV1, SNAPC1, TNFRSF10B, PLAAT4, BDKRB2, FAM8A1, GABARAPL1, SH3BGR, ZC3H12C, ITPR1, PKP2, C11orf71, MARCHF2, PDK4, ACBD4, SAT1, VN1R1, GATAD1, ANKRD24, ENPP2, GGCX, DNAI3, SMOC1, CNR1, OSGIN2, MAGEH1, CLDN10, SYT12, SLC16A6, SLC16A14, KBTBD3, PACC1, AKR1C1, NLRP12, ZNF667, PMEPA1, RGS6, CAT, RRM2B, SPAG8, DNAH7, ARRDC3, COA5, NFKBIA, IRF1, TIMP1, BBS4, NEK9, DLX2, CX3CL1, HLTF, ROBO1, DRC9, TGIF1, WNT16, PTPN22, TIMM10B, PPM1E, LAGE3, MPPE1, CD200, BCL6, CXCL3, STAT4, ST8SIA4, TMX4, TMEM50B, CCL20, OSCP1, PIM2, CREG1, DPP4, ZNF540, RIPOR2, ZNF483, EML6, RGL1, SFRP4, BTN3A1, CYB5R1, CAMK1D, GBP4, CFH, CCDC177, ATP6V0E1, SAMD5, MMP3, KCNJ8, EDA2R, SLC48A1, BRINP1, OTULINL, WIPI1, MCEE, CATSPERT, SSPN, PDE4C, SIAE, LACC1, NDNF, PRKAR1A, UBE2L6, CSAD, PAPPA, NDUFA2, RPAIN, PPP1R3F, TPST1, ARMH1, MMP10, ANTXR1, PCDH17, RNF141, GSTM5, SNED1, TRIM62, NIT1, TMEM169, ANKRA2, PTPN13, CRTC1, PDE1A, ABCG1, HSPA2, MAP2K6, ITGB8, VWA5A, GRAMD1C, CLSTN3, WWOX, FAM229B, ZFYVE28, MT1X, SLC13A3, GAMT, OVGP1, CMTM4, IFI6, CBX7, AK3, LRP4, GLMP, CFI, RNF215, ADAM22, ST3GAL1, SCARB1, SYT3, SEC31B, CLCF1, POLD4, ANKH, NT5DC1, FAXDC2, SPATA18, LONRF3, MXI1, KIF13B, CXCL16, SATB1, SLC18B1, BAMBI, PCMTD2, BCL3, TCFL5, PIERCE2, SCD, PNRC1, PTHLH, HAP1, ICAM1, TDRKH, FAM227A, BPI, PAPLN, THEM6, C1GALT1C1, RDH10, ALDH1A1, PHLDA1, ISLR, CYP2S1, ATRAID, MAP3K12, MAML3, BCAS3, ITPRIP, TSPAN11, ZNF606, FAM20A, SLAIN1, SPRY1, SARAF, FAM227B, DNASE1L3, ZNF417, LAMA4, H6PD, TP53INP1, NME5, CXCL1, SPICE1, THBD, CDH26, AKR1C2, SLC23A2, DHRS3, PC, CLU, GPX3, PKIA, A4GALT, SLC16A4, DUSP6, IFT27, PDE8A, MSI2, FBXO44, PIEZO2, BTG2, JPH3, YPEL4, CASP9, PFKFB4, PON2, KCNC4, PCSK5, HSPA4L, FGL2, GAB2, SAMD11, CDKN2B, ZNF365, GCH1, RBM47, C18orf32, ZNF397, TLCD1, CACNA2D3, FAM131A, PLEKHB1, EPHA4, MMD, CYB561A3, HDAC8, AREG, RABL2A, IL1A, FLT4, SNRPN, GABARAPL2, DYNC2LI1, TM7SF2, IGBP1, FBXO32, ARHGEF3, AMZ2, ALDH6A1, ITGA4, FAM20C, CASK, MAFA, PGPEP1, ABCA3, EIF2AK3, PNMA8A, MCOLN3, ING4, YPEL2, DZIP1, RASA2, MPI, LXN, MEDAG, CTSC, LRP8, PDE4D, NPHP1, HCN2, NR1H3, ATP8B4, TNFSF11, TESK2, AK7, SMAD3, ITGA1, MAN1A1, C11orf96, CFAP54, PF4V1, XKR7, CTSO, TMEM86A, INPP5F, TNFSF10, IFT81, KIF5C, RGS16, ACKR3, CEBPD, EFHC1, KSR1, TRH, SUSD6, LAMA3, GPAM, PITPNC1, CMTM8, B9D1, BICC1, PTGR2, NDP, CYSLTR2, PHLDB3, C17orf58, USP35, PIR, NDUFB1, GPRC5B, PCSK4, GSTO2, CREM, ABCA1, TUBG2, PLK2, CFAP263, LTBP3, SPAG4, SFRP1, THSD7A, SGIP1, ANKRD42, NAMPT, PXYLP1, PDGFD, ARMCX2, ASAH1, NRIP1, SIK2, TMEM38A, PEX1, DUSP4, SPATA6L, NFE2L3, CERKL, TREM1, EFCAB7, CNNM2, CXCL5, ZIC4, WDR31, PLEKHA7, HSD11B1, GAS1, MPV17L, AKR1B1, TMEM230, CRLF1, ZDBF2, SKP1, DRAM1, HYKK, NPC2, MAP3K9, PCYT1B, CREBRF, LHFPL2, MOAP1, DIO2, ANO4, PLD1, ENTPD3, METTL23, ABCA7, TMT1A, AARD, ABCC6, MARCHF9, RGS2, PCSK1, CFAP68, NR4A1, TMEM171, ALDH3A2, CCR7, IL33, IFT70A, RND1, PCMTD1, TMEM156, IL1B, RGCC, TTC12, VASH1, CCDC28A, IGFBP3, SOX4, LUM, RBP1, SLC39A8, MAPRE3, CYB5D2, PSD, PECR, VAMP1, WDR86, EGR2, GPLD1, KLHL24, GNG11, TMEM205, LRRN3, ISCU, EFNA1, ERV3-1, SPSB1, GALNT15, RSPH3, TNFSF4, FADS1, NOX4, SLC45A1, PAIP2B, GLT8D2, ARSG, NOTCH2NLA, ALDOC, FKBP7, FOXO1, MANBA, RAB27B, RPGRIP1L, PDE7B, IGFBP6, NRP2, UBE2D1, ELMOD1, CPXM1, TINAGL1, ARSL, TFDP2, ANKRD29, SLC40A1, GPRASP1, SEMA3A, PRXL2A, SELENBP1, CYP4V2, STC1, FGF22, CHMP1B, BMERB1, SLC7A14, ADGRA3, ABCA8, SLC6A6, ADHFE1, CXCL6, CD38, EML2, IFIH1, RALGAPA2, TNFAIP6, NSMCE1, PAIP2, ZIC1, MLLT3, TMEM59L, GPR161, EVA1C, CSF3, COMP, FRAT1, ATP2A3, RAB3D, TG, PARD6B, CSGALNACT1, BMP6, PLSCR4, PRND, TSPAN13, LIPK, SUOX, GALNT1, BCAN, BABAM2, SSTR2, NFKBIZ, KREMEN1, SLC25A37, DRAXIN, ZNF554, FRRS1, ISYNA1, NUDT6, EDEM2, CLCN3, CFAP44, ADGRL1, CAVIN2, RASL11A, LOXL4, LYRM9, SLC1A1, PLEKHH2, IGF1, ERMP1, PTGIS, PPP1R9A, RASD1, CXCL2, SHF, IL11, SNX9, SEC14L2, MAN2B1, GDPD1, KYNU, SALL4, FANK1, SEMA6D, FBXO36, KCNK10, CCS, ACSL4, BHLHE41, ANKRD22, DDIT4, PHC2, TMEM59, PIGV, RELB, ROBO2, BDKRB1, IQCN, PDK2, ACSM3, ZNF396, DCDC1, MGP, DHX40, SYT17, CDO1, RFX5, TMEM179B, FGD6, CEP19, PRUNE1, TCIM, C3, CCPG1, SIPA1L2, WDR19, SRGAP3, SURF1, GPC6, PEX19, NDRG4, DNAJC12, MIMS2, PRKAR2B, TVP23B, B4GAT1, CFAP69, AHI1, FAM117B, DNHD1, MRPS33, TUB, PREX1, PRCP, MDM2, ZNF550, C1S, PFKFB2, RARB, QPCTL, FAM162A, BMP2, STAMBPL1, PPIL6, MOB3C, EGLN3, GULP1, GALNT12, PPP1R1C, MINPP1, EMC3, MCOLN2, GDF15, LY75, BEX2, PLA2R1, PIGP, CORO2B, IGF2, AKR1C3, TRANK1, MTUS1, NELL2, BCL2L11, PRSS27, NECAB3, FLRT2, TRIM72, CUL4B, LMO2, ITFG1, SLC44A1, ID1, PROX1, CNPY4, CDKN2A, ORAI3, CCL7, CTSK, RASSF4, VGLL4, FAM43A, IFIT3, NPTX1, DUSP5, ATOH8, CA11, AKR7A2, ABHD8, COLEC12, SLITRK6, ACACB, GXYLT2, SMOX, CLBA1, GDF10, ZNF610, C1RL, YIPF6, NR4A2, PLTP, UNC5D, TMEM231, TPCN1, KLF15, PLCB1, C5orf46, SPATA7, LDHD, KLHL3, PRRT3, CCDC122, ITM2B, ARHGEF28, RAB3A, SLC27A2, RARRES1, PLEKHA5, CCL2, KLHL26, SLC19A3, CST2, PRKN, ABHD6, FGF2, IDH1, STON1, CXCL8, CFAP96, ACP6, TMED4, PRDM1, ALAD, EGR3, TMEM52B, CCDC110, MAOA, SESN1, SLC2A11, CCDC30, SLC9A7, LETMD1, CH25H, ODAD4, QPRT, C9orf50, PTPRU, FER1L5, SEC11C, ADSS1, SLC17A5, NRCAM, ADM, PRKCH, ZMAT4, LRRC51, STAT2, ADIPOR1, EFHC2, CFAP70, TFPI2, SYN1, SCPEP1, TRIM2, CLSTN2, SLC46A1, MAOB
